Paper: PMC13683836
Source: Rummagene, which extracts columns of genes from supplementary tables. Genes are given as human symbols even where the study used another organism, and not in the table's order.

Column: v1.xml-Table_1-Target
Genes (10): CD274, CD276, DLL3, EGFR, ERBB2, ERBB3, MET, NCAM1, SEZ6, TACSTD2

Column: v1.xml-Table_3-Target
Genes (6): CCR8, DLL3, EGFR, ERBB3, MET, SEZ6
